Paper: PMC3663113
Source: Rummagene, which extracts columns of genes from supplementary tables. Genes are given as human symbols even where the study used another organism, and not in the table's order.

Column: gb-2013-14-1-r3-S4.DOCX-0-Gene_Name
Caption: hypomethylated list and hypomethylated genes (the 131 overlapping genes are listed in Additional file **4**)  Additional file 4Expression changes between those undergoing hypomethylation during the conversion between resting B cells and lymphoblastoid cells  Click here for file
Genes (145): ABI3 ACSM2B ADRA2A AHR AIFM2 AIM2 AJAP1 ANGPTL6 APOL6 ARHGEF10 ARRDC4 ATPAF1 B4GALT4 BLK BLNK BPI BTBD3 C12orf43 C1R CARD19 CCDC57 CCL18 CCL3L1 CCL3L3 CCR7 CD19 CD1C CD27 CD72 CD79A CD80 CD82 CDK14 CEACAM4 CLEC2D CLIC2 CNIH3 COL5A1 COLEC12 CSMD1 CST3 CXCR1 CYP26B1 DCAKD DHRS4L2 DOK3 DSC2 DSG4 EBF3 EBI3 ECE1 ELAVL3 EML3 EPB41L3 ERRFI1 EVL FCER2 FGD2 G0S2 GNA15 GPR15 GPR183 GPR55 GPRC5C GSX1 H1-3 H2BC11 HBEGF HS3ST1 IL37 IRS2 ISG20 JCHAIN KCNIP3 KCNK1 KPNA1 KRTAP20-2 KSR1 LAMA1 LCK LCP1 LGI2 LILRB1 LTA LY9 LY96 MGAT5 MLLT11 MPO MPV17L MRPS15 MS4A1 MTF1 NCF1 NCF4 NETO1 NGF NME3 NSMF ORAI2 PDCD1 PDGFC PDK4 PELO PLA2G7 PLEK POLD4 POLR1E PPAN PRKG1 PTPRM RASSF2 RGS14 RPL39L S100A2 SEMA7A SFT2D3 SLAMF1 SLAMF7 SLC24A3 SLC25A11 SLC25A40 SNRPD2 SNX8 SOX8 SP140 SPACA3 SPRR1A TAB1 TADA3 TAP1 TM6SF1 TMEM156 TMEM258 TMEM87A TNFAIP8 TPM4 TRAF1 TRIM58 TRIP6 UNC5C VDAC3 ZBED2 ZC3H18 ZNF280B

Column: gb-2013-14-1-r3-S6.DOCX-0-Unnamed_0
Caption: 5. Raw data for bisulfite sequencing of all samples is presented in Additional file **6**  Additional file 6Individual raw data corresponding to bisulfite pyrosequencing presented in Figure 2  Click here for file
Genes (20): BLK BLNK CCL3L1 CCR7 CD19 CD1C CD79A CD80 COLEC12 DOK3 FCER2 IL21 IL25 IRS2 LCK SLAMF7 TAB1 TAP1 TCL1A TRAF1
